Paper: PMC9059394
Gene lists read by software from the paper's tables and supplementary files (Rummagene). Names were converted to human gene symbols, whatever the organism studied; row order is not kept.

Column: 11689_2022_9441_MOESM9_ESM.xlsx-Table_S8-Table_S8_CCC_signaling_pathways_in_ASD_ACC_and_control_datasets
Caption: identified 70 unique signaling pathways in ACC, with 5 specific to controls (ANGPT, CD226, CD**9**)  Additional file 9: Table S8. CCC signaling pathways in ASD ACC and control datasets
Genes (39): EGF FN1 IGF1 ESAM PROS1 RNASE2 F11R SEMA3F CD226 VIP PTN PECAM1 MPZ PSAP CD22 CD99 PTH GRN ERBB2 ENHO CDH5 NAMPT SEMA3B PTPRC L1CAM NCAM1 MAG PTPRM ENTPD1 CCK CRH VEGFA THBS1 VSIR NPY CD46 KIT CHDH APP

Column: 11689_2022_9441_MOESM4_ESM.xlsx-Table_S3-Table_S3_CCC_signaling_pathways_detected_in_ASD_PFC_and_control_datasets; 11689_2022_9441_MOESM10_ESM.xlsx-Table_S9-Table_S9_comparison_of_the_identified_pathways_by_different_approaches_and_their_fold_changes_in_strength_between_ASD_and_control_PFCs; 11689_2022_9441_MOESM2_ESM.xlsx-Table_S2A-Unnamed_8
Caption: we obtained “relative information flow” change between ASD and controls (Fig. 3a; Additional file **4**)  Additional file 4: Table S3. CCC signaling pathways detected in ASD PFC and control datasets
Genes (37): OCLN THBS1 OSTN PTH NAMPT PECAM1 NCAM1 KIT SEMA3F APP MPZ IGF1 ERBB2 CRH PTPRC PTN SPP1 F11R PROS1 VEGFA CCK VIP MAG HGF CD226 GRN ESAM L1CAM EGF CHDH SEMA3B CD22 VSIR ENTPD1 PSAP PTPRM FN1

Column: 11689_2022_9441_MOESM10_ESM.xlsx-Table_S9-Unnamed_3; 11689_2022_9441_MOESM6_ESM.xlsx-Table_S5-Unnamed_2
Caption: 4 comparison. This identified 85 of the 92 pathways in our original 13 vs **10**  Additional file 10: Table S9. Comparison of the identified pathways by different approaches and their fold changes in strength between ASD and control PFCs
Genes (53): OSTN EGF ERBB2 PECAM1 CRYGC CD99 FN1 RELN HGF AGT CD96 PTPRM CSPG4 PTN NPY NCAM1 ENHO MPZ CD22 F11R ENTPD1 NAMPT APP VEGFA CD226 ITGB2 MAG VSIR CDH5 THBS1 SEMA3F KIT UCN CCK SEMA3B IL16 OCLN GRN PSAP L1CAM NPNT IGF1 CD46 PTPRC RNASE2 CRH ESAM VIP PTH SPP1 CHDH CDH1 PROS1

Column: 11689_2022_9441_MOESM10_ESM.xlsx-Table_S9-Unnamed_6
Genes (48): ESAM CRH THY1 PTPRC ENTPD1 FN1 VEGFA CDH5 CD22 SEMA3B CD99 HGF OSTN VSIR VIP EGF PSAP NAMPT MPZ PTPRM RNASE2 AGT PTN APP CCK ITGB2 ENHO NCAM1 SEMA3F CD226 RELN SPP1 OCLN PROS1 CD96 CD46 PTH GRN PECAM1 CSPG4 MAG KIT F11R ERBB2 CHDH L1CAM THBS1 IGF1

Column: 11689_2022_9441_MOESM2_ESM.xlsx-Table_S2A-Unnamed_2
Caption: comparing cell-cell interactions between ASD and control brains using a previously published snRNA-seq data [**2**]  Additional file 2: Table S2. Lists of Ligand-Receptor Interactions. S2a) List of L-R interactions identified in control PFC; S2b) List of L-R interactions identified in ASD PFC; S2c) List of L-R interactions in control ACC; S2d) List of L-R interactions in ASD ACC
Genes (115): CRH L1CAM LAMB1 SEMA3E MAG SPP1 SEMA6A APP CDH2 ENTPD1 PTPRC PDGFC SEMA4A COL4A4 SEMA3B BDNF ANGPTL1 ANGPT2 JAM2 COL4A2 LRRC4B NECTIN1 TNC BMP7 CDH4 NCAM2 MPZL1 NRG2 PTPRM FN1 TAC1 ADCYAP1 EGF THBS4 CADM1 OCLN CCK FGF2 FGF5 EFNB3 SEMA3A VEGFA CX3CL1 WNT5B ESAM SEMA3C COL4A3 PDGFD SEMA3D LAMA1 KITLG CLDN11 LAMA2 GRN PTHLH CD22 SEMA7A EFNA5 COL6A1 HGF VIP NAMPT CD226 IL34 NCAM1 PSAP NRG3 COL4A1 WNT10B JAM3 PRSS3 PDGFA PTN LRRC4 LAMA4 GAS6 NRXN2 CNTN1 SEMA5A NRXN1 LAMA3 FGF1 THBS3 SST NRG1 BMP6 SEMA6D LAMC1 FGF9 LRRC4C NEGR1 PROS1 NRXN3 PECAM1 NRG4 EFNB2 COL9A1 COL4A5 ANGPTL4 ANGPT1 NECTIN3 JAG2 SEMA6B WNT2B SEMA4D IGF1 CADM3 SEMA5B NFASC OSTN NECTIN2 TNR VSIR CNTN2 SEMA4C

Column: 11689_2022_9441_MOESM2_ESM.xlsx-Table_S2A-Unnamed_3
Genes (96): SDC2 FGFR3 EPHA7 FLT1 MET CNTN2 MPZL1 EGFR CDH2 PLXNB2 PLXNC1 EPHB6 TACR1 EPHB2 ERBB4 JAM3 INSR EPHA3 SV2C CSF1R GPR37L1 ADCYAP1R1 NTNG2 OCLN NTNG1 CD47 NCAM2 SV2A NEGR1 IGF1R CADM1 NCAM1 NTRK2 CADM3 NLGN1 MRC1 CD36 CD226 CX3CR1 NOTCH3 SDC4 TYRO3 FZD3 NLGN3 MERTK EPHB1 KIT PTPRM SORT1 SDC3 PLXNA2 PTPRC PECAM1 NECTIN3 CLDN11 NECTIN1 L1CAM PDGFRB PLXNA4 ESAM PTPRF VIPR1 TEK IGSF11 NRCAM FGFR1 EPHA4 FGFR2 ALK PTH1R CDH11 CCKBR PARD3 VIPR2 PTPRZ1 NOTCH2 CD22 DAG1 EPHA5 PLXNA1 CD74 PLXND1 GPR37 SV2B PLXNB1 CDH4 MAG NECTIN2 SSTR1 NPR3 ADORA1 PDGFRA JAM2 NLGN2 NUCLEOLIN CRHR1

Column: 11689_2022_9441_MOESM2_ESM.xlsx-Table_S2B-Unnamed_2
Genes (99): CX3CL1 VIP ENTPD1 SEMA5A LAMA4 COL9A1 ANGPT2 WNT10B LAMC1 VSIR LRRC4B CLDN11 IL34 CCK HGF APP SEMA3C NCAM2 LAMA3 LRRC4C PSAP COL4A5 JAM3 COL6A1 COL4A2 MAG PTPRM TNR L1CAM NRG3 NAMPT CRH PTN CDH2 CD22 SEMA4D NRG4 COL4A4 NECTIN3 CADM1 FGF1 PECAM1 VEGFA LAMA2 NFASC OSTN NRG1 SEMA3D PTPRC LAMB1 PDGFD EFNA5 PDGFC CNTN1 JAG2 FN1 COL1A2 PRSS3 LRRC4 ANGPTL1 COL4A3 NCAM1 EFNB2 ADCYAP1 PDGFA CNTN2 NRXN2 TAC1 SST FGF9 JAM2 FGF2 IGF1 BMP6 PROS1 SEMA4A NECTIN1 FGF5 SEMA6A NRXN1 SEMA6B CADM3 SEMA3A EFNB3 BDNF NEGR1 MPZL1 SEMA6D ESAM CDH4 GAS6 SEMA5B NRXN3 LAMA1 NRG2 SEMA3E SEMA7A COL4A1 KITLG

Column: 11689_2022_9441_MOESM2_ESM.xlsx-Table_S2B-Unnamed_3
Genes (86): CADM1 ERBB4 CD74 SDC3 JAM3 SDC4 MPZL1 PTPRM EPHA3 CSF1R PDGFRA PLXNA2 EPHB2 ADORA1 NOTCH3 NEGR1 CRHR1 GPR37L1 PDGFRB NECTIN1 CX3CR1 SV2C PLXNA4 SDC2 L1CAM MRC1 PLXNB1 MERTK NLGN2 FGFR1 CNTN2 CDH2 FLT1 VIPR1 PTPRC EPHA5 NLGN1 PLXNC1 CLDN11 IGF1R NTRK2 PECAM1 SSTR1 CADM3 CDH4 NUCLEOLIN INSR NCAM2 TEK NECTIN2 KIT PLXNA1 SV2B NECTIN3 NTNG1 TYRO3 PTPRF NOTCH2 JAM2 FGFR2 PLXNB2 ALK DAG1 MAG NRCAM EPHB1 EPHB6 IGSF11 PLXND1 ADCYAP1R1 NPR3 PARD3 SV2A EPHA4 PTPRZ1 NLGN3 CD22 NTNG2 MET CCKBR FGFR3 GPR37 EPHA7 TACR1 NCAM1 ESAM

Column: 11689_2022_9441_MOESM2_ESM.xlsx-Table_S2C-Unnamed_2
Genes (111): WNT10B THBS3 CDH4 SEMA4D CRH NPY BMP6 NRG1 LAMA2 ESAM LAMB1 COL4A2 VEGFA KITLG LRRC4B GAS6 BDNF COL4A5 PRSS3 COL4A1 NRXN1 LAMA1 PDGFA COL4A3 SEMA6B CADM1 SEMA3C FGF5 PTN SEMA6D SEMA3A WNT5B PDGFC ANGPT1 JAG1 NRXN2 ENHO CD22 COL9A1 PSAP VIP MAG NRXN3 COL6A2 L1CAM PROS1 CNTN2 NRG3 ANGPTL1 JAG2 NFASC SEMA3E LAMC1 JAM2 COL6A1 NCAM1 JAM3 NEGR1 NRG2 NRG4 FGF1 NCAM2 CDH5 CNTN1 LAMA3 WNT2B NAMPT SEMA6A SEMA5B IGF1 CDH2 VSIR LRRC4C CD226 NECTIN1 CX3CL1 MPZL1 PTPRC CD99 CD46 APP CCK ANGPT2 SEMA4A NECTIN3 PDGFD SEMA3B SEMA7A ADCYAP1 FGF9 COL4A4 LRRC4 GRN TAC1 EFNB2 ENTPD1 SEMA5A PECAM1 SEMA4C PTPRM IL34 NECTIN2 EFNA5 THBS4 LAMA4 EFNB3 CLDN11 CADM3 SST SEMA3D EGF

Column: 11689_2022_9441_MOESM2_ESM.xlsx-Table_S2C-Unnamed_3
Genes (95): PLXNA1 INSR CD99L2 NECTIN2 FLT1 MPZL1 PLXNA3 CD74 PLXNB2 SV2A NRCAM PTPRC NEGR1 EPHB6 GPR37L1 PTPRZ1 CADM3 NOTCH2 NTRK2 NCAM1 NLGN2 NCAM2 JAM2 ALK VIPR1 NECTIN3 TEK PECAM1 CDH5 MAG EGFR SORT1 NTNG2 EPHB1 CRHR1 GPR37 SDC3 ADCYAP1R1 PLXND1 TYRO3 SSTR1 CX3CR1 ADORA1 PDGFRB NPY1R CD47 IGSF11 EPHA3 SV2B FGFR2 DAG1 L1CAM EPHA7 ERBB4 JAM3 NUCLEOLIN EPHB2 CD226 PLXNA2 PLXNC1 CCKBR CDH2 CSF1R NOTCH3 MRC1 NECTIN1 PTPRF CNTN2 CD22 PLXNA4 MERTK NTNG1 KIT CDH4 ESAM CADM1 EPHA4 FGFR3 FZD3 IGF1R PARD3 FGFR1 NLGN1 CLDN11 CD99 PLXNB1 EPHA5 JAG1 PDGFRA NLGN3 SDC2 SV2C PTPRM GPR19 TACR1

Column: 11689_2022_9441_MOESM2_ESM.xlsx-Table_S2C-Unnamed_8
Genes (36): CD22 CRH PTPRM PTPRC PTN NAMPT ENTPD1 ESAM PSAP EGF ERBB2 NCAM1 ENHO PECAM1 CD226 F11R GRN MAG VEGFA NPY PROS1 SEMA3B CDH5 IGF1 CD46 MPZ CD99 CCK THBS1 KIT VIP APP CHDH L1CAM VSIR SEMA3F

Column: 11689_2022_9441_MOESM2_ESM.xlsx-TableS2D-Unnamed_2
Genes (116): FGF2 COL1A2 PSAP NRG2 COL4A5 LAMB1 NRXN2 NRXN1 LRRC4B L1CAM NRXN3 CRH SEMA5B VIP EGF COL4A1 EFNB3 JAG2 VSIR CLDN11 CDH4 EFNB2 PTPRM SEMA4A SEMA3D NAMPT PECAM1 KITLG CDH2 ESAM IL34 PDGFA EFNA5 GAS6 FGF1 LAMA1 SEMA3C NFASC ENTPD1 PDGFB CNTN1 SEMA3A LAMA4 ADCYAP1 EFNA3 ANGPTL1 BDNF THBS4 COL4A3 FN1 LAMB2 COL4A4 LAMC1 NECTIN3 SEMA6D CADM3 SEMA6A MAG TAC1 FGF5 FGF9 JAM3 WNT10B PROS1 BMP6 NEGR1 JAG1 PDGFD NCAM2 WNT16 IGF1 CNTN2 SEMA4D COL9A1 NRG4 PDGFC CADM1 COL6A2 LRRC4 GRN LAMA2 SEMA4C VEGFD SEMA3E SST PTPRC MPZL1 CX3CL1 CD46 ANGPTL4 SEMA7A LRRC4C VEGFB SEMA5A NCAM1 LAMA3 APP TNR NRG1 PTN PRSS3 CD22 THBS3 NECTIN1 CCK PTHLH SEMA3B COL4A2 CDH5 SEMA6B NPY JAM2 COL6A1 NRG3 EDN1 VEGFA

Column: 11689_2022_9441_MOESM2_ESM.xlsx-TableS2D-Unnamed_3
Genes (96): EPHB6 PLXNA3 EPHA3 NECTIN2 GPR37L1 JAM2 CRHR1 PLXNB1 TACR1 PLXNA4 TYRO3 NCAM1 CNTN2 IGSF11 CDH2 SV2C EPHB1 NTRK2 JAM3 NLGN3 EDNRB EGFR PDGFRA ALK ESAM NPY1R CDH11 NTNG1 DAG1 SV2A PTPRF MAG ADCYAP1R1 PTPRM CSF1R NRCAM CD22 ADORA1 PTH1R INSR VIPR1 PDGFRB EPHA4 NUCLEOLIN NECTIN3 FGFR2 PTPRZ1 NOTCH3 EPHA7 NTNG2 NECTIN1 NOTCH2 FGFR1 KDR CCKBR MERTK EPHA5 NLGN1 NOTCH1 PLXNB2 SDC2 SV2B GPR83 JAG1 PLXNC1 CDH4 GPR37 SSTR1 CD74 CLDN11 SORT1 PLXNA2 PLXND1 L1CAM CD36 CD47 NLGN2 MPZL1 FLT1 IGF1R PTPRC NCAM2 KIT CDH5 SDC3 SDC4 PECAM1 CADM3 PLXNA1 CX3CR1 CADM1 FGFR3 ERBB4 NEGR1 EPHB2 PARD3

Column: 11689_2022_9441_MOESM2_ESM.xlsx-TableS2D-Unnamed_8
Genes (36): THBS1 GRN APP PSAP IGF1 EGF FN1 CD46 ERBB2 NPY SEMA3F VIP VSIR KIT NAMPT NCAM1 MPZ CDH5 PROS1 PTH RNASE2 L1CAM ESAM CHDH CRH F11R PECAM1 PTN CD22 VEGFA PTPRC SEMA3B MAG ENTPD1 CCK PTPRM
